Gene lists read by software from the paper's tables and supplementary files (Rummagene). Names were converted to human gene symbols, whatever the organism studied; row order is not kept.

Genes (8): CHEK1, EXO1, HMGB3, KIF14, MCM4, PHF19, SEPTIN11, TK1
Column: v1.xml-Table_3-Gene_Symbol

Genes (23): ANLN, BUB1B, CDC20, CDK1, CENPA, CENPL, CEP55, DTL, FANCI, GINS3, HELLS, KIF20A, KIF23, MCM4, MKI67, NUF2, OIP5, PCLAF, PHF19, SPAG5, TK1, TOP2A, UBE2C
Column: BNEO_NEO-2026-001060-mmc1.pdf-7-SPC25

Genes (18): ATAD2, BRIP1, CDCA3, CDKN3, CKS1B, GMNN, KIF11, MCM2, MELK, MNS1, MYOF, NCAPH, PTTG1, RRM2, SGO2, TTK, UBE2T, ZWINT
Column: BNEO_NEO-2026-001060-mmc1.pdf-8-CCNB1

Genes (15): AURKA, CDT1, CENPE, CHEK1, CIBAR1, FIRRM, HMGB3, MCM6, MMRN1, MTFR2, NEIL3, PLK4, SPA17, STIL, ZNF367
Column: BNEO_NEO-2026-001060-mmc1.pdf-9-TEX19

Paper: PMC13717733
